Gene lists read by software from the paper's tables and supplementary files (Rummagene). Names were converted to human gene symbols, whatever the organism studied; row order is not kept.

Genes (9): ZMAT2, TMEM183A, TMEM158, SNX3, HK1, CTSB, TMCC2, CREG1, TNIP1
Column: pone.0264307.s006.xlsx-Sheet1-Symbol
Caption: in methods. This yielded a list of 12 top hub genes (Fig 3 and **S3 Table**)  Top 12 hub genes correlated with AIH cirrhosis.(XLSX)  Click here for additional data file

Genes (320): SUFU, IRF4, HSF2, KDM6B, HEXIM1, DYSF, SPI1, ZNF184, NUDT2, SLC9A9, MDC1, CNOT7, NUPR1, NAA10, MDM2, IRF5, SRF, TRIM28, KLF8, IFNA21, RNF216, LRP8, LARP1, EIF4B, RAB7A, IL15, IFNAR1, ABCB4, ZXDC, CIITA, MAL, PHF6, MYD88, ACKR2, SCGB1A1, RFX5, EIF2AK2, ZFP91, GAB2, APEX1, PRKCSH, SASH1, PAX3, IRF9, LY6D, TP53, FTMT, RPS15, ORMDL3, RTP1, CUX1, IFNA7, VRK1, STAT4, ATXN3, ROCK2, IKBKE, RFXANK, ZFP36, KCTD11, ALKBH5, GIPC1, CEBPA, IL21, FTH1, RUNX1, CHTOP, CCNK, IFNA14, LGALS1, MAPT, EHF, DNMT3B, ADAMTS12, IPMK, TAF9, NUBP1, ADAMTS13, IFNA10, FAS, NOP58, SAA1, SPRY2, MSC, IFNA5, DUSP1, RIGI, IL22, TICAM1, APLN, XBP1, H1-6, CD40LG, HRAS, GLRX3, CTNNB1, ZBED1, IRF8, TLR3, RPS14, CD28, BOK, SOCS1, EVC, IK, RICTOR, SNCA, UFD1, STING1, IFNB1, NFATC2, TLR7, MYCN, KLF1, IL1RN, ACOT13, EGR2, SP110, OSM, PTCHD4, ARHGDIG, PML, TAB1, S100A4, SIRT1, TET2, VHL, TREX1, NPLOC4, IFNA8, RNASEH1, STAT2, THY1, MYC, TAF12, FTL, GAS1, IRF2, NPC1, MAP3K20, SAFB, IRF1, RNASEH2B, TLR9, NRAS, NPAT, POLDIP3, IRF3, RHOJ, DDX4, COMP, CSF3, AREG, SIGLEC10, BRCA1, AKT3, LTBR, IL1B, SCIN, ISG15, POLG, TNF, NAGLU, CREBBP, FBXL5, GATA2, CD93, KAT2B, NFE2, MRTFA, FOS, GFI1B, USF2, FZD9, IL36A, MTPN, MUC1, PARP9, PLAU, ZNF106, IKZF1, PRKN, IFIH1, GAPDH, STAT1, ELF4, MSR1, APP, FDXR, RACK1, IFNA2, TEK, PRL, MKNK2, BDNF, GCNT1, ATF3, TNIP1, CARM1, CST5, KITLG, EPO, MAVS, CLDN7, IL2, ACO1, SSBP1, PRKCA, TSC2, TGM2, NBN, CACNA2D1, IFNAR2, TERT, TFAP2A, RBBP7, FAAH, DDX21, IFNL1, RFX4, PRKAG3, ANP32A, SGPL1, SMARCA4, KLK5, SYVN1, FSCN2, GPC6, IFNA6, BHLHA15, HCAR1, MAPK1, IRF7, TBK1, PRMT1, DOCK8, HSPA5, TFEC, FDX2, MARCHF2, IFNA4, SPAG9, CSF3R, RNASEH2A, RBM5, BTK, TLR4, CGAS, GLI1, BANF1, TRIM24, TARBP2, TNFSF10, SOD1, AQP3, ETS2, HFE, MRTFB, IL3, PDLIM2, HOXA10, MTA2, SLC2A12, PLAA, SAMSN1, STAT6, TUBB1, IFNA16, RBM14, IREB2, AGER, GATA1, IFNG, PRDM1, IL23A, FOXM1, IKZF3, USP18, DRAP1, MLST8, PIK3C2B, HNF4A, LDHA, DNASE2, RASSF1, IL10, USF1, IL17C, DOT1L, ABCB7, CHCHD10, ZNF395, BMPR1B, POU2AF1, STAT3, PAF1, NFKBIZ, ITGB3, SPRY4, TGFB1, RFXAP, SEC63, VCAN, NFKBIA, ERBB2, NOS2, PLAAT4, IFNLR1, FAM3B, HTT, H2AX, MAP3K7, IL4, HPS1, HIPK2, KRAS, RRP1B, IL17RA, TCL1A, SMARCC2
Column: pone.0264307.s005.xls-Full_List-2000-2019_QIAGEN_All_rights_reserved
Caption: we performed upstream regulator analysis in Ingenuity Pathway Analysis which revealed 515 significant pathways (**S2 Table**)  List of all upstream regulators identified by pathway analysis for treatment-naïve patients compared to healthy controls.Republished from Ingenuity Pathway Analysis under a CC BY license, with permission from Qiagen, original copyright 2019.(XLS)  Click here for additional data file

Genes (20): FCGR1A, LTF, BCAM, GRB10, ADAMTS2, TMEM158, LCN2, CD177, CEACAM8, ELANE, ARG1, IFI27, RSAD2, IL1R2, DAAM2, MMP8, AZU1, CA1, TUBB2A, ECHDC3
Column: pone.0264307.s004.xlsx-Sheet1-Gene
Caption: differentially-expressed genes (Fig 1D); the top 20 genes with greatest fold-change are listed in **S1 Table**  Most differentially expressed genes in AIH patients compared to healthy volunteers.(XLSX)  Click here for additional data file

Paper: PMC8936448
